Source: Rummagene, which extracts columns of genes from supplementary tables. Genes are given as human symbols even where the study used another organism, and not in the table's order.

Genes (7): BTG3 KLF9 SERPINF1 CERS2 CDKN1A DAB2 THBS2
Column: 12964_2023_Article_1106.pdf-7-BTG2_1

Paper: PMC10114484
